Gene lists read by software from the paper's tables and supplementary files (Rummagene). Names were converted to human gene symbols, whatever the organism studied; row order is not kept.

Genes (410): AATF, ABHD12, ABHD16A, ACAD9, ACBD5, AFDN, AFTPH, AGAP3, AGK, AGO2, AKTIP, AMBRA1, ANKRD28, APOBEC3C, ARHGAP23, ARHGAP29, ASCC2, BAG3, BARD1, BAZ1A, BCAS2, BICD2, BMS1, BRCC3, BRIX1, BYSL, CAD, CAVIN1, CCDC80, CCDC86, CCN1, CCP110, CCSER2, CD2BP2, CDC5L, CDH1, CEP192, CEP43, CFAP410, CHST3, CISD2, CKAP2, CLCN2, CLMN, CLNS1A, CMSS1, COLGALT1, COP1, CPOX, CPSF4, CPT1A, CTCF, CTTNBP2NL, CUX1, CYC1, DAXX, DDX18, DDX21, DDX24, DDX27, DDX3X, DDX41, DDX46, DDX50, DDX55, DGAT1, DHCR7, DHX30, DHX37, DHX38, DHX57, DHX9, DIP2A, DIP2B, DIP2C, DMAP1, DNAJC25, DNMBP, EBNA1BP2, ECSIT, EHMT1, EHMT2, EI24, EIF2B2, EIF2B3, EIF2B4, EIF2B5, EIF3L, EIF4A1, EIF4A2, ERRFI1, ETV3, EXOSC2, EXOSC3, EXOSC8, FAM111B, FAM204A, FAR1, FARSA, FASN, FBL, FBXL12, FHOD1, FIP1L1, FMR1, FXR2, FZR1, G3BP2, GALNT3, GAR1, GATA2, GID8, GLYR1, GNL3, GNL3L, GPAM, GPATCH4, GPBP1, GRAMD4, GRSF1, GRWD1, GTF2B, GTPBP4, H1-1, H1-10, H1-2, H1-3, H1-4, HADHB, HJURP, HMMR, HNRNPA3, HNRNPUL2, HOOK1, IGF2BP1, IGF2BP2, IGF2BP3, ILF2, IMP3, INTS10, INTS14, INTS6, IQCB1, IQGAP3, KCTD1, KCTD3, KIAA1671, KIF11, KIF22, KIF23, KIF3A, KLC2, KNOP1, KRT17, KRT19, LARP1, LARP4, LBR, LEMD2, LETMD1, LOXL2, LUC7L3, MAD2L1, MADD, MAEA, MAP3K7, MAPKAP1, MB21D2, MBD3, MCM2, MCU, MDK, MFAP1, MFN2, MGST3, MICU1, MIOS, MKI67, MOB4, MRE11, MRM1, MRPL1, MRPL15, MRPL4, MRPL41, MRPL47, MRPL49, MRPL50, MRPL9, MRPS11, MRPS15, MRPS18B, MRPS23, MRPS25, MRPS26, MRPS27, MRPS28, MRPS7, MRPS9, MRTO4, MSI2, MTA1, MTDH, MTM1, MTMR10, MYH14, NAA35, NAMPT, NASP, NAT14, NCBP1, NCOA2, NCOA3, NDC1, NDE1, NDUFA11, NDUFB4, NDUFS2, NDUFS7, NEK9, NGDN, NHP2, NIFK, NIPSNAP2, NKRF, NMNAT1, NOL10, NOL7, NOP2, NOP56, NUCLEOLIN, NUFIP2, NUP42, NUP98, NUSAP1, NXF1, OBI1, OCIAD1, OCIAD2, OSBPL3, P3H1, P4HA1, PABPC4, PABPN1, PAK1IP1, PARN, PAWR, PDSS2, PEX11B, PEX16, PHF6, PIKFYVE, PIP4K2C, PIP5K1A, PLCD3, PLCG1, PLOD2, PLOD3, PML, POLR2C, POLR2I, POMGNT1, POP7, PPCDC, PPIL2, PPL, PPP2R1A, PPP3R1, PPP4C, PRKAA1, PRKAB1, PRKAB2, PRKAG1, PRKCI, PRMT5, PRPF31, PRPF4, PRPF40A, PTCD1, PTCD3, PUM1, PURA, PYCR2, PYM1, QPCTL, RACGAP1, RAE1, RALY, RBFOX2, RBM10, RBM17, RBM25, RBM27, RBM28, RBM34, RBM4, RBM42, RBMS1, RCL1, RCN2, RDH11, RECQL4, RER1, RIOK1, RIOX1, RNF31, RPL5, RPL7L1, RPL8, RPS16, RPS23, RPS27L, RPS3A, RPS6, RRP12, RSBN1, RSBN1L, RSL1D1, RSRC1, RTCA, RTKN, SACK1D, SCD5, SEC31A, SEH1L, SERBP1, SETD9, SGF29, SHCBP1, SHKBP1, SHMT1, SLC25A11, SLC25A24, SLC25A5, SLC25A6, SLC35E1, SMNDC1, SP110, SPATS2L, SPTLC2, SRPK1, SRPK2, SRRM1, SRSF1, SRSF4, SSB, STRBP, STRIP1, STRN, STRN3, SUCLG1, SULF2, SUPT20H, SUPT7L, SYNCRIP, TADA1, TADA2B, TADA3, TAF7, TAF9, TBL1XR1, TENM3, TFAM, TIMMDC1, TMEM201, TMEM209, TMEM33, TMPO, TOP1, TOP3B, TOR4A, TRA2B, TRMT2A, TRMT61A, TRRAP, TSPYL1, TSPYL5, TSR1, TTC39C, TUBG1, UBR5, UQCC2, USP43, USP7, UTP23, VAC14, VILL, VWA8, WDCP, WDR12, WDR5, WDR59, WDR6, WDR74, WDR77, WDR82, WIZ, XRN2, YME1L1, ZBTB21, ZC3H18, ZC3H4, ZC3HAV1, ZCCHC17, ZCCHC3, ZFPL1, ZNF318, ZNF346, ZNF622, ZXDC
Column: 41598_2024_60687_MOESM1_ESM.xlsx-Table_S1-Protein_Symbol

Genes (1115): AAAS, AAMP, AAR2, ABCB10, ABCD3, ABCF1, ABCF2, ABHD16A, ABI1, ABRAXAS1, ABT1, ACAT1, ACBD3, ACIN1, ACLY, ACOT9, ACSL3, ACTB, ACTL6A, ACTR1B, ADNP, ADRM1, AFG2B, AGO2, AGPS, AHNAK, AIMP2, ALDH1B1, ALDH3A2, ALDH3B1, ALDOC, AMOTL2, ANAPC4, ANLN, ANTKMT, ANXA2, ANXA8L1, AP1M2, AP2A1, AP2A2, AP2B1, AP2M1, AP3B1, APOBEC3B, ARAF, ARHGEF2, ARHGEF7, ARK2N, ARMCX3, ARPC3, ARRB1, ASCC1, ASCC3, ASH2L, ASMTL, ASNS, ASPH, ATAD3A, ATAD3B, ATAD3C, ATE1, ATP5F1C, ATP5PB, ATP5PD, ATP5PO, ATP6V1D, ATRX, ATXN2, ATXN2L, AURKA, B3GALT6, BABAM2, BAHD1, BAIAP2, BBX, BCKDK, BCLAF1, BDH1, BIN3, BOP1, BUB3, BUD23, BZW2, C1QBP, C1orf35, C8orf33, CACTIN, CAPN1, CAPN2, CAPRIN1, CAPZB, CAST, CBFA2T2, CBX1, CBX3, CBX5, CBX8, CCAR2, CCDC137, CCNK, CCP110, CCSER2, CDA, CDC23, CDC27, CDC42, CDK11A, CDK12, CDK4, CDKN2AIP, CDYL, CEBPZ, CELF1, CEP170, CEP78, CEP97, CERT1, CETN2, CFAP20, CHD4, CHD8, CHERP, CHLSN, CHSY1, CHTOP, CIAO2B, CIRBP, CISD1, CLASP1, CLINT1, CLPTM1, CMAS, CMSS1, CNBP, CNN3, CNOT1, COL5A1, COLGALT1, COMTD1, COPA, COPZ1, CORO1B, CORO1C, COX15, COX7A2, COXFA4L3, CPNE1, CPSF1, CPSF2, CPSF3, CRKL, CRTAP, CRYBG2, CSDE1, CSNK1E, CSNK2A1, CSNK2A2, CSNK2B, CSTF1, CSTF2, CSTF2T, CSTF3, CTBP1, CTNNA1, CTPS1, CTTN, CUL2, CUL5, CYB5B, CYTH3, DAP3, DCAF7, DCTN1, DCTN3, DCTN4, DDA1, DDX10, DDX19A, DDX23, DDX28, DDX31, DDX39A, DDX3Y, DDX47, DDX49, DDX5, DDX52, DDX54, DDX56, DDX6, DDX60, DEPDC1B, DERL1, DGKA, DHCR24, DHRS7B, DHX15, DHX36, DHX8, DIAPH3, DICER1, DIMT1, DIPK2A, DIS3, DKC1, DLD, DLG5, DNAJA2, DNAJB12, DNAJC10, DNAJC13, DNAJC21, DNAJC3, DNAJC9, DNM1, DNPH1, DOCK9, DPM1, DPP9, DPY30, DPYSL2, DSE, DSP, DUSP11, DYNC1I2, DYNLL1, DYNLL2, DYSF, EBP, ECT2, EED, EEF1A1, EFTUD2, EHD4, EIF2AK2, EIF2B1, EIF2S2, EIF3D, EIF4A3, EIF4E, EIF4E2, EIF4G3, EIF5, EIF6, ELAVL1, ELOB, ELOC, ELP3, EMC1, EML3, ENY2, EPB41L5, EPHX1, EPS15, ERAP1, ERBIN, ERCC6, ERF, ERG28, ERH, ESF1, ESRP1, ESYT2, ETFA, ETS2, EVPL, EXD2, EXOC1, EXOC3, EXOC4, EXOSC1, EXOSC10, EXOSC4, EXOSC5, EXOSC6, EXOSC7, EXOSC9, EXT1, EZH2, FADS2, FAF2, FAM111A, FAM120A, FAM204A, FANCF, FARP1, FARS2, FBXL6, FBXO33, FBXW11, FBXW8, FDPS, FHIP1B, FKBP2, FKBP3, FNDC3B, FRG1, FRMD6, FRYL, FTSJ1, FTSJ3, FUBP3, FXR1, FYCO1, FYTTD1, G3BP1, GADD45GIP1, GALC, GAS6, GATA3, GDAP1, GHDC, GID8, GIGYF2, GIPC1, GMPPA, GNAI2, GNL1, GNL2, GOLPH3, GOLPH3L, GPD2, GPX4, GRAMD2B, GRB7, GSR, GSTK1, GSTZ1, GTF2A2, GTF3C1, GTF3C3, GTF3C5, GTPBP1, GTPBP10, GTPBP3, GTPBP6, GYS1, H1-0, H1-5, H2AJ, H2AX, H2BC12L, H2BC15, H2BC17, HACD3, HACL2, HADHA, HAX1, HBS1L, HDAC1, HDAC2, HDAC3, HDAC6, HDGF, HDLBP, HEATR3, HELLS, HELZ2, HLA-A, HLA-B, HLA-C, HLTF, HNRNPA0, HNRNPA1, HNRNPA2B1, HNRNPAB, HNRNPC, HNRNPD, HNRNPDL, HNRNPF, HNRNPH1, HNRNPK, HNRNPLL, HNRNPM, HNRNPR, HNRNPU, HNRNPUL1, HOOK3, HP1BP3, HPS3, HSDL2, HSP90B1, HSPA1L, HSPA4L, HSPBP1, HSPH1, HTRA2, ICMT, IFT46, IFT81, IGFBP3, IGHMBP2, IK, ILF3, INTS11, INTS13, INTS3, INTS9, IQGAP1, IRS2, ITCH, ITGB1, JMJD1C, JUP, KANK2, KAT2A, KAT2B, KAT7, KBTBD7, KCMF1, KCTD7, KDM1A, KDM3B, KGD4, KHDRBS1, KHNYN, KIF2A, KIF3B, KIF5B, KIFC1, KLC4, KLF16, KNOP1, KPNA1, KPNA2, KPNA3, KPNA4, KRI1, KRR1, KRT13, KRT16, KRT6C, KRT80, KRT9, KTN1, LAMC2, LANCL1, LARP1B, LARP4B, LAS1L, LEMD3, LIMA1, LIMCH1, LIMS1, LIN7C, LMF2, LPCAT1, LRRC1, LSG1, LSM14A, LSM14B, LSM7, LTV1, LUC7L2, LUZP1, LYAR, MACROH2A1, MAGED1, MAGED2, MAN2C1, MAOA, MAP7D1, MARCKS, MARK2, MARK3, MATR3, MAVS, MB21D2, MBOAT7, MCFD2, MCM4, MCM6, MCM7, MCMBP, MED21, MED4, MED6, MELK, MEPCE, MEST, METTL3, MGAT2, MICOS13, MICU2, MIER1, MISP, MLH1, MLLT11, MOB4, MOV10, MPHOSPH10, MPHOSPH6, MRM3, MROH6, MRPL12, MRPL13, MRPL16, MRPL19, MRPL2, MRPL21, MRPL23, MRPL24, MRPL28, MRPL3, MRPL37, MRPL38, MRPL39, MRPL40, MRPL42, MRPL44, MRPL45, MRPL46, MRPL54, MRPS10, MRPS16, MRPS18A, MRPS18C, MRPS2, MRPS21, MRPS22, MRPS24, MRPS31, MRPS33, MRPS34, MRPS35, MRPS5, MRPS6, MSH2, MSH6, MSI1, MT-ND5, MTA2, MTARC2, MTCH1, MTCH2, MTOR, MTPAP, MTREX, MVK, MYBBP1A, MYEF2, MYO19, MYO1B, MYO9B, NAA15, NAA30, NAA38, NACA, NAP1L1, NAT10, NBN, NCAPG2, NCBP2, NCLN, NCOA1, NCOR2, NDC1, NDUFA10, NDUFA12, NDUFA13, NDUFA5, NDUFA7, NDUFA8, NDUFA9, NDUFAB1, NDUFB6, NDUFB9, NDUFS1, NDUFS3, NDUFS4, NDUFS5, NDUFS6, NDUFS8, NDUFV1, NDUFV2, NEK7, NELFE, NF2, NHLRC2, NIFK, NIP7, NIPSNAP1, NKAP, NOC3L, NOC4L, NOL6, NOLC1, NOM1, NOP14, NOP58, NOP9, NOSIP, NOTCH1, NPM1, NPM3, NR2F2, NSA2, NSMCE2, NSUN2, NSUN5, NTPCR, NUBP2, NUMB, NUP107, NUP133, NUP153, NUP155, NUP160, NUP205, NUP62, NUP85, OAS3, OASL, OAT, OGDH, OGFR, OPA1, OTULINL, P3H2, P4HB, PABPC1, PACS1, PACSIN3, PALLD, PALS1, PAN2, PAN3, PAPSS2, PBDC1, PCBP1, PCBP2, PDCD11, PDCD2L, PDCD6, PDHB, PDLIM4, PDLIM7, PDS5B, PEX10, PFKM, PFKP, PFN2, PGM2, PGPEP1, PGRMC1, PGS1, PHAX, PHC2, PHLDB2, PIGK, PIGU, PIH1D1, PIK3C2A, PIMREG, PIP4K2B, PKP2, PLAU, PLK1, PLOD1, PLRG1, PMPCB, PNKD, PNN, PNP, PNPLA6, POLD1, POLD2, POLR1C, POLR1E, POLR1G, POLR2A, POLR2B, POLR2J3, POLRMT, POM121C, POP1, POP5, PPA2, PPAT, PPM1G, PPME1, PPP1CA, PPP1CB, PPP1R10, PPP1R7, PPP2CA, PPP2CB, PPP2R1B, PPP2R3A, PPP2R5C, PPP2R5D, PPP2R5E, PPP3CA, PPP3CB, PPP4R2, PPP4R3A, PPP6R3, PRC1, PRDX5, PREB, PRKAA2, PRKACA, PRKAG2, PRKAG3, PRKAR2A, PRKCH, PRKRA, PRMT1, PRP4K, PRPF19, PRPF3, PRPF6, PRPF8, PRPS1, PRPSAP1, PRR14L, PRRC2A, PRRC2C, PSIP1, PSMD10, PSMD7, PSMD8, PSME3, PTDSS1, PTGES2, PTPMT1, PTPN14, PTRH1, PUF60, PUM3, PURB, PWP1, PXMP2, PXMP4, RAB18, RAB1A, RAB34, RAB3B, RAC1, RACK1, RAD50, RALGAPB, RANBP1, RANBP9, RANGAP1, RBBP4, RBBP5, RBBP7, RBCK1, RBFOX2, RBM14, RBM22, RBM23, RBM3, RBM39, RBM45, RBM47, RBM4B, RBMS2, RBMX, REPIN1, RETREG3, REXO4, RFC1, RFC2, RFC3, RFC4, RFC5, RHBDF1, RHOC, RICTOR, RING1, RMP64, RNF2, RNF7, RNPS1, RPA3, RPF2, RPL10A, RPL10L, RPL11, RPL12, RPL13, RPL13A, RPL15, RPL17, RPL18, RPL18A, RPL19, RPL22, RPL22L1, RPL23, RPL23A, RPL24, RPL26, RPL26L1, RPL27A, RPL28, RPL3, RPL30, RPL31, RPL34, RPL35, RPL35A, RPL37A, RPL38, RPL4, RPL6, RPL7A, RPL9, RPLP0, RPLP1, RPLP2, RPN1, RPP14, RPP25L, RPP40, RPS10, RPS11, RPS12, RPS14, RPS15, RPS15A, RPS17, RPS19, RPS20, RPS21, RPS24, RPS25, RPS26, RPS28, RPS29, RPS3, RPS4X, RPS5, RPS6KA4, RPS7, RPS8, RPS9, RRM1, RRP15, RRP1B, RRS1, RTCA, RTCB, RTF2, RTRAF, RUVBL2, S100A13, S100A6, SACK1B, SACK1H, SAP18, SARS2, SART1, SART3, SCAF4, SCAF8, SCAMP3, SCCPDH, SCD, SDF2, SDF4, SDHB, SEC13, SEC16A, SEC23B, SEC23IP, SEC24A, SEC24B, SEC61A1, SEL1L, SENP3, SERPINB1, SERPINE1, SET, SETD9, SF3B1, SF3B2, SF3B3, SF3B4, SF3B5, SFRP1, SFXN3, SFXN4, SGF29, SGPL1, SH3BP4, SHROOM3, SIGMAR1, SKIC8, SLC25A1, SLC25A10, SLC25A12, SLC25A13, SLC25A17, SLC25A25, SLC25A3, SLC25A4, SLC25A40, SLC27A2, SLC27A4, SLC2A1, SLC35B2, SLFN11, SLIT2, SLMAP, SLX9, SMAD2, SMARCA1, SMARCA2, SMARCA5, SMARCB1, SMARCC1, SMARCC2, SMG1, SMG9, SNRNP200, SNRNP40, SNRNP70, SNRPA, SNRPA1, SNRPB, SNRPB2, SNRPC, SNRPD1, SNRPD2, SNRPD3, SNRPF, SNU13, SNX8, SNX9, SOAT1, SPATS2, SPOUT1, SPTLC1, SQOR, SQSTM1, SRBD1, SREK1, SRP14, SRP19, SRP54, SRP72, SRPRB, SRRM2, SRRT, SRSF1, SRSF11, SRSF2, SRSF3, SRSF4, SRSF5, SRSF6, SRSF7, SRSF9, SSBP1, SSR1, SSRP1, STATH, STAU1, STIL, STK24, STK3, STK4, STK40, STRAP, STRIP1, STRIP2, STRN4, STX5, SUN2, SUPT3H, SUPT5H, SURF6, SYNRG, TAB1, TAF12, TAF2, TAF5, TAF5L, TAF6, TAF6L, TAF8, TAMM41, TAP1, TARBP2, TARS1, TBC1D4, TBP, TCOF1, TECR, TEFM, TERF2, TFB1M, TFB2M, TFIP11, THAP12, THBS1, THEM6, TIGAR, TIMM23B, TIMM29, TIMM50, TIMMDC1, TJP1, TM9SF3, TMA16, TMED2, TMED9, TMEM126A, TMX3, TNPO3, TOMM20, TOMM7, TOMM70, TOP2A, TOR1AIP2, TOR4A, TP53, TP53I13, TPP1, TRADD, TRAF7, TRIM26, TRIM28, TRIM29, TRIM56, TRIO, TRIP12, TRIP4, TRIP6, TRMT10C, TRMT1L, TRMT6, TRMT61B, TSLIG3A, TSLIG3B, TSNAX, TUBA1C, TUBB6, TUBGCP2, TUBGCP3, TUT7, TXNRD1, U2AF1, U2AF2, U2SURP, UBA2, UBA5, UBAC2, UBE2L3, UBE2L6, UBE3C, UBTF, UCHL1, UFL1, UFM1, UIMC1, UPF1, UQCC1, UQCC2, UQCR10, UQCRFS1, UQCRH, UQCRQ, USP10, USP15, USP39, USP9X, UTP15, UTP3, UXS1, VAT1, VBP1, VPS4A, VPS4B, VPS53, VWA8, WDR1, WDR24, WDR26, WDR33, WDR37, WDR55, WDR62, WTAP, XAB2, YBX1, YBX3, YEATS4, YJEFN3, YTHDC2, YTHDF1, YTHDF2, YWHAG, YWHAQ, ZBTB7A, ZC3H14, ZFP91, ZFR, ZFYVE9, ZKSCAN1, ZKSCAN8, ZMYND8, ZNF22, ZNF281, ZNF446, ZNF574, ZNF579, ZNF638, ZNF768, ZNF787, ZNG1A, ZNHIT6
Column: 41598_2024_60687_MOESM1_ESM.xlsx-Table_S2-Protein_Symbol

Genes (408): A2M, ABCC4, ABCF2, ABRACL, ACACA, ACAP2, ACIN1, ACSF2, ACTR10, ADAM10, ADAMTS12, ADD1, ADD3, AFP, AGFG1, AGPS, AGRN, AHNAK2, AKAP1, AKAP12, AKAP17A, AKT2, ALCAM, ALDH1B1, ANAPC16, ANK1, ANKMY2, ANLN, ANO6, ANP32E, APOB, APOE, ARGLU1, ARMC6, ARMC9, ARPC1B, ATAD2, ATP5F1C, ATR, AUP1, AVL9, B2M, BCLAF1, BCOR, BNIP1, BRAT1, BYSL, C12orf57, C1GALT1C1, CADM1, CALD1, CAND2, CARHSP1, CARMIL1, CBX5, CCNB1, CD109, CD274, CD59, CDC25B, CDC42BPG, CDH1, CERT1, CFTR, CGN, CHCHD2, CHEK2, CISD1, CKAP4, CKB, CKS2, CLIC3, CLNS1A, CLSTN1, CLTA, CMBL, CNN2, CNN3, CORO1C, COXFA4, CPPED1, CPVL, CRELD2, CRIP2, CRIPT, CS, CSGALNACT1, CST3, CTNNAL1, CTNNB1, CTSA, CTSD, CTSV, CTSZ, CTTN, DAAM1, DAPP1, DBN1, DCPH1, DDT, DDX18, DDX24, DDX5, DECR1, DIAPH3, DIMT1, DNAH3, DNAJC1, DNAJC2, DNMT1, DPYSL5, DYNC1LI2, EAPP, EFEMP1, EFNB2, EIF2A, EIF3J, EIF4B, EIF4E2, EIF4G2, EIF5B, EML4, EPHA2, EPN1, ERG28, ERO1A, F3, FAM162A, FAM3C, FAM91A1, FAS, FAT1, FERMT1, FHIP2A, FN1, FSTL1, FXR1, G6PD, GALE, GAR1, GBE1, GBP1, GC, GFM1, GFPT1, GFPT2, GLO1, GLRX, GNAI2, GNL1, GNL2, GNL3L, GOLGA4, GOPC, GPR107, GRPEL1, GRWD1, GTF2F1, HEXA, HGFAC, HLA-B, HNRNPA2B1, HNRNPA3, HNRNPD, HOXB3, HPCAL1, HSPA12A, HYOU1, IDI1, IFIT1, IFT27, IGF2BP3, IGFBP3, IPO11, IRF2BPL, ITIH3, JUP, KCTD5, KDM2A, KIF23, KIF2C, KIF5B, KIFAP3, KISS1, KLC3, KLK6, KPNA2, KRT13, KRT85, KYAT3, LAMA3, LAMA5, LAMB1, LAMC1, LAMC2, LAMP1, LDHA, LGALS1, LGALS3BP, LGMN, LIMA1, LIN7C, LIPA, LPCAT1, LPCAT2, LRRC20, LRRC40, LRRC57, LSM14A, LUC7L, LUC7L3, LUZP1, LZIC, MAD1L1, MAGOH, MAPRE1, MARCKS, MATR3, MB21D2, MCAM, ME1, MESD, MEST, MFF, MICAL3, MKI67, MOCS3, MRPS23, MRPS27, MVB12B, MYLK, MYO1C, NAPG, NCAPG, NCAPH, NCEH1, NCLN, NDC1, NDRG1, NDUFAF2, NECAP2, NFATC2IP, NIFK, NOP16, NOP56, NOP58, NSDHL, NSUN2, NUDCD3, NUDT15, NXF1, OGFOD1, OLFM2, P4HA1, PABPC1, PALM2AKAP2, PATJ, PAWR, PCLAF, PDAP1, PDLIM7, PDXDC1, PES1, PLOD2, PLRG1, PMM2, PNO1, POGLUT2, POLE3, POLR3D, POM121, PPIC, PPIE, PPIF, PPL, PPP1R8, PRKCD, PRPF31, PRRC2C, PSAP, PSMA7, PSTPIP2, PTK2B, PTPN12, PYGB, PZP, RAB22A, RAE1, RAP2B, RAP2C, RASA2, RBBP5, RBM17, RBM22, RBM39, RBMX, RDX, RO60, RP2, RPL35A, RPN1, RPRD2, RPS14, RRAS, RRM1, RRP12, RSL1D1, RUFY1, RUFY2, SC5D, SCD, SCFD2, SEC16A, SEC24A, SEC24C, SEC31A, SEC63, SERPINA2, SERPINH1, SF3B2, SH3BGRL, SH3GL1, SHC1, SHMT1, SIRT1, SLC27A4, SLC2A1, SLFN11, SNRPD3, SNX4, SPARC, SPART, SPDL1, SPINT1, SRPRA, SRRT, STAT2, STAU1, STMN1, STOM, STOML2, STX3, SUPT6H, TAGLN, TBCEL, TCOF1, TFRC, TGFBR1, TGOLN2, THBS1, THG1L, THOC5, THRAP3, THUMPD1, TIGAR, TIMP2, TLN1, TMA7, TMCO6, TMEM214, TMEM43, TMEM87A, TMOD2, TNC, TNFAIP8, TNPO1, TNPO2, TNS3, TOMM34, TOP2A, TPD52L2, TPM4, TPP1, TPR, TRAM1, TRAPPC8, TRIM29, TRIP10, TRMT6, TSC2, TSLIG2, TUBGCP2, TUFT1, TXNRD1, TXNRD2, UBE2D3, UBE2V1, UQCR11, USP10, USP15, USP28, UTP4, VAT1, VDAC2, VPS45, VTA1, WASF2, WASHC3, WDR43, WFS1, ZC3HAV1, ZCCHC3, ZDHHC6, ZFR, ZGPAT, ZMYM3, ZNF593, ZYX
Column: 41598_2024_60687_MOESM1_ESM.xlsx-Table_S3-Protein_Symbol

Paper: PMC11065896
